Gene lists read by software from the paper's tables and supplementary files (Rummagene). Names were converted to human gene symbols, whatever the organism studied; row order is not kept.

Genes (6): CCN6, CCN1, CCN2, CCN4, CCN5, CCN3
Column: v1.xml-Table_7-Unnamed_0

Paper: PMC4411042
